Gene lists read by software from the paper's tables and supplementary files (Rummagene). Names were converted to human gene symbols, whatever the organism studied; row order is not kept.

Genes (10): CA1 CA10 CA2 CA3 CA4 CA5A CA6 CA7 CA8 CA9
Column: ao4c04400.nxml-Table_1-sample

Paper: PMC11465263
